Paper: PMC12256135
Gene lists read by software from the paper's tables and supplementary files (Rummagene). Names were converted to human gene symbols, whatever the organism studied; row order is not kept.

Column: pbaf014_supplemental_file.docx-0-Gene
Genes (6): C9 LBP ARG1 MBL2 FGA APCS
